Paper: PMC10126052
Gene lists read by software from the paper's tables and supplementary files (Rummagene). Names were converted to human gene symbols, whatever the organism studied; row order is not kept.

Column: 18_2023_4769_MOESM2_ESM.xlsx-Tab_S7-Unnamed_7
Caption: Supplementary file2 (XLSX 307 KB)
Genes (711): RHOH, SLC25A34, BOD1, BCL6, CTSW, FOXO3, SUV39H1, TUBB, EMG1, ADM, DDX24, ARHGAP25, HPS6, SMC2, SYNPO, CPEB4, RGCC, GRK3, MRPL48, BCAT1, NAP1L4, SF3B1, ITGB7, FOSL1, BEX5, CCT2, ZNF257, RPUSD2, TSPYL5, NFIL3, GPX7, TRIB1, SRGAP2, RRM1, RNASE1, P2RY10, FBXO31, INPPL1, IL23A, ZNF697, SEPTIN1, ANO8, MYADM, NTSR1, SLC27A5, MED9, FSD1L, CR2, ZNF595, OPTN, IMPDH2, SKAP1, AGO4, CLIC4, PPIF, CD36, SEC14L5, BMX, KIAA0232, UTP14A, LHFPL5, LILRB2, RPL10A, PIGG, RPSA, MITF, TREM1, MMP14, FUT8, FLT3, ZNF304, TP53RK, VCAN, PLD4, SFXN5, FAM91A1, PELI2, RPS8, SGSH, CKAP4, HS3ST3B1, ADA2, MAP3K3, PTGS2, STK36, TMEM41A, S1PR3, TTC13, METTL15, ZSCAN26, TMEM177, TTLL3, MKNK1, PPP1R15A, MAGEH1, ELOVL4, C12orf42, GALC, FHDC1, XBP1, PDLIM7, CTIF, SNIP1, FAM53C, KLHDC3, PLAGL1, ACADVL, CLCN7, CDC42EP3, RPS16, ERG28, LAIR2, TCTN3, SLC24A4, CRNKL1, PRKACA, NOB1, PLA2G2C, ABHD14B, SATB2, STK32B, SHISAL2A, ALDH2, SLC12A9, UST, BRF2, RASSF3, CXCL8, CA4, RPL3, POLR3B, DRC2, ATG16L2, DDX39B, RAB39B, B3GALT2, AHSA1, MGAM2, EIF2B2, CLPB, JDP2, ZNF766, STK39, POFUT2, EGR3, METTL13, LMTK1, SIRPA, IARS1, ADAMTSL4, GPR183, VEGFB, ARID3A, CR1, TBC1D12, CCNL1, HSP90AB1, TMEM156, CMTM2, EDC3, MPEG1, HINT3, C5AR1, S100A1, ATIC, BMP2K, PPP1R15B, CD302, RPUSD4, TMEM167A, ABCA9, COLGALT1, AICDA, R3HDM1, ACKR3, PROK2, RPA1, DPYD, CAPN3, TMEM116, EDARADD, MFSD1, CD3D, LATS2, ATP11A, SFXN3, CFAP20, MAD2L1BP, HBEGF, CNOT9, MDM4, VWF, NSUN7, ZNF350, CHSY1, FBN2, FAM174A, SP3, RPL5, MFSD11, FAM76B, MCM3, HEXB, SDC2, LBHD1, CD59, MRFAP1L1, NR4A2, PTPN4, NEBL, TSHZ3, LTA, SAMD14, LGALS8, F5, PDCD6, CSTF2T, POLR1B, MMP1, TNFRSF10C, ZNF582, BCDIN3D, MAP4K5, MCM2, FUT4, PPP4R1, NETO2, SLC25A4, GZMA, DMXL2, BFAR, ADGRG3, SLC16A5, CCDC149, LASP1NB, PIGA, BBIP1, OGFRL1, PTPN12, ZNF222, SOX7, ZNF691, SP140, PTEN, ZNF671, BCL2L2, TTL, ZNF830, FFAR2, CCL5, MS4A14, GATAD1, IL32, NLE1, CD40LG, RUFY3, GLTP, LARS2, PLAAT4, BYSL, RPA2, TMEM102, GNAQ, RC3H1, CCNB1, GPR174, FOSB, NKIRAS2, AQP9, ANAPC7, ZNF184, ASAH1, EMILIN2, APBB3, RBM47, S100A8, CNTLN, KLHL22, KIF13A, ID1, GRWD1, ASAP1, NBAS, SPAG9, MYL11, NAPG, HPSE, TPCN1, COL27A1, ABCC5, WDR54, DDX5, RASSF4, MICALL2, NXF1, DPPA4, RPS27, IL2RG, ASB8, FAT2, CLEC7A, LPGAT1, PEX11A, CXCR2, PPP4R3A, HNRNPH1, PLK3, SNX21, PTAFR, SESTD1, SETD7, BIN1, OLFM2, EIF3C, SPIDR, DDX10, NIPAL3, ATXN1, MPZL1, ACOT2, PDCD7, CCT4, ZNF416, SMYD5, ZNF586, SH2D1A, ELP2, MBD6, HMGCL, RPL21, SNRNP40, DNM1L, KDM7A, TFB1M, HCST, NFKBIZ, SNTG2, IP6K1, DHCR7, DKC1, CRISPLD2, HSD17B8, CMIP, C11orf68, WDR26, ZFP82, TLE5, ZNG1F, HORMAD1, CDC42BPB, RUVBL1, ZNF19, RSPH3, PMEPA1, MTRFR, KLF4, NHLRC3, ALPL, ALDH1B1, PRKAG2, DYNC1LI2, EME2, ADCY4, HRH2, GPATCH4, PLAUR, TMEM187, FAR1, CYP4F3, FOCAD, MSL1, SGK1, TDP1, DAAM2, GIMAP7, TEAD2, FAHD2B, NCR3, QPCT, GINM1, ATP8B3, PTPRK, SLC11A1, SLC36A4, FCHO2, ZBTB34, TAGLN, ARGLU1, TMEM18, MRPL49, SLAMF1, SRRM1, PODXL2, G0S2, ITPRID2, PPME1, S1PR1, UBXN2B, WSB1, GRM2, HAPSTR1, PIN4, ADAMTS5, ARHGAP29, TAGAP, CMTM4, WDR89, FAM178B, RASA4B, ERICH1, WDR43, TMEM87B, GPR27, SLAMF6, SRRM2, NAB1, GSPT2, ZDHHC7, MCM6, CD96, ITM2C, LBH, ATP2A2, HBQ1, PBLD, ECE1, IFI30, ASB14, CPEB2, LRG1, CLMN, ICAM2, TMEM170B, TTC34, FAR2, DHRS3, STX2, HACD3, GPR18, ZNF681, TSPAN15, CXCR6, UBE2V1, MAD1L1, PANX2, RNF24, HDDC2, APOA2, ADH5, SMAD6, ZNF649, ALKBH3, SPOPL, NRF1, PIGU, BLTP3B, MAFB, PAN2, PLCD1, DPY19L3, TNFRSF10B, ADAM9, GLT1D1, NFKBIA, HADH, SEMA3C, CREG1, TMOD2, WDCP, FUCA1, TFE3, MTUS1, POLR1E, LRRN2, AMPD2, ABHD14A, PYCR2, ATP13A4, SPOP, IL7R, RNF31, MRPL17, MMP25, ZNF326, SAAL1, GIMAP6, SLC25A38, TMEM91, MME, SUN1, MIDN, HIPK3, SLC36A1, NDUFV2, SLC9D1, ZFAND5, STX16, SAMD8, SOCS3, ALDH18A1, SLC6A6, SLC22A15, C12orf57, CD2, ALDH3A2, SIN3B, CD93, CSF3R, RASGRF1, DNAJB13, SYS1, PTGDR2, TMEM186, SDHAF2, IL1RN, CCDC88A, CLIC5, SCPEP1, AARS1, MMP19, SPRYD3, RPL4, BBS12, KCNK7, UBAP1L, SRD5A1, METTL18, GRAP, ICAM1, GEMIN5, TMUB2, RIMBP3, TMEM203, CCR9, EHBP1L1, MAN2A2, GOLM2, WDR77, FANCF, GIMAP2, WDR20, FEN1, GM2A, NFIA, PBDC1, PLXDC2, ZNF613, SUGP2, TGOLN2, OCIAD2, CCL4, NHSL1, SLC26A8, SLC4A8, ABHD10, SLC49A4, ZNF799, MTARC1, EVI5, UBR7, EIF4A1, RPL10, ITGAX, NUP88, SFT2D2, GNS, GALNT7, ZNF549, MRPL10, GRAMD4, PHOSPHO1, MBOAT7, KDM6B, CPD, HTR3A, ZNF485, CA1, MPPE1, IMMT, ZNF44, ZFP37, TRIM6, CDKN1A, PIGV, RPS21, LILRB1, RPLP2, ZNF174, DDX47, SF3A3, OAF, LENG1, CXCL1, HTRA1, IGF2BP3, DOCK5, DGAT2, IQSEC2, MOCS3, MATK, LTB, ZNF134, WDFY3, DLST, TRPS1, GNL3, LY6G5B, SNTA1, ADAT1, LY9, NCALD, DLG4, MANSC1, SPATA6, IP6K2, PPTC7, ZNF14, COLGALT2, CHST15, NPIPB4, MRPS18B, ZSWIM6, FAM120A, NCOA5, FAM50B, FCGR3B, CCDC51, B3GALNT2, MAOB, FAM111A, RPL13A, GOT1, PRKACB, FARP1, RPP38, EEIG2, CSRNP1, YTHDF2, QKI, ITSN1, RNF113A, CYP1B1, MMP9, EXO5, ANKHD1-EIF4EBP3, ASPH, SNX27, HILPDA, PLIN4, KIFAP3, PBX2, AMPH, NISCH, TRIM32, HOPX, APLP2, AK4, POLR1C, GCSAM, CPPED1, NKG7, ZNF574, LRRK2, ZNF835, LSMEM1, ZCCHC3, RREB1, TBCE, LYVE1, C5, PLBD1, FCAR, SPTB, KATNA1, IL1R2, JPT2, MARCKS, YBX3, KRT23, SLC16A6, HSPA8, UBP1, PHF23, MXD1, TMEM200A, CPEB3, SCN3A, NEIL2, OPLAH, SPRY1, MAP3K2, YOD1, USP48, ZFP36, LDOC1, BCL2L12, PLCD3, ZSWIM3, C9orf72, MOB1B, NUDCD3, GPR171, TMC4, TMEM106C, IMP3, DHCR24, C5AR2, ABCC3, TIMP2, ZNF622, FUNDC1

Column: 18_2023_4769_MOESM2_ESM.xlsx-Tab_S13-Unnamed_6
Caption: Supplementary file2 (XLSX 307 KB)
Genes (502): GLCCI1, MGAT4C, VPS35L, PLPP7, GDPD5, USP25, PCLO, RPSA2, CCDC183, ADCY1, CD247, ERMP1, TC2N, MOGAT2, IYD, RAB15, SPTBN1, PLG, TRAPPC11, GALNTL6, RUNX3, ISM1, MYO5B, MARCHF1, BEST3, ACAN, SRRM4, HTR1B, CDRT15, STARD9, GPR25, CCDC177, TEX48, TRHDE, DLX3, PTPN5, THOC3, YAP1, AZIN1, BSN, TMEM106B, COL26A1, CHD6, ELAPOR2, CRIM1, HTR3A, STARD13, GZMH, CFAP299, LHFPL2, ZFP37, DIPK1A, EEFSEC, RFLNA, CSMD3, CNOT4, SLC4A8, VAV3, GALC, GUCA1A, RBMS3, MRPS28, KHDRBS2, MAML2, FAM177B, PRKX, ETV1, SNPH, PMEPA1, SNRPB2, E2F5, RAPGEF1, ARMH3, CYSLTR1, GUCA2A, IL18R1, DACT1, CCR4, VPS37B, ABRA, TSPAN9, ETS1, SIDT1, JAKMIP1, OR4E1, FYB1, PHLDB1, PAG1, DNMBP, SLCO4C1, ADAM28, CSNK2A2IP, SH2D1A, POLM, USH2A, PECR, SGMS1, ZFP82, LCE5A, TEX30, UQCRFS1, STAU2, KAT6B, HS3ST5, MAN2A1, TRAT1, ZWINT, LTBP1, SESTD1, SGSM3, PPP1R7, BHLHE23, TNR, ARHGAP24, PLCL2, TMEM178B, VSX1, P2RY8, COL5A2, EMX1, AUTS2, TMEM163, NFATC2, CSNK2A3, STEAP1, C12orf42, MTUS1, FASLG, LNX1, GRIN2B, SOX7, PERP, SGSM1, ARMC9, BRINP3, AK5, C1QTNF3, SERPINE2, NSG1, CDH6, GZMB, PRICKLE1, SAMD3, CDK14, TMPRSS13, RBFOX2, CCNF, EBF4, ARHGAP42, KCNG1, GSX1, TYRP1, PHACTR2, ANK2, C19orf12, OR9A2, MROH5, HAVCR1, KCTD16, CDC14A, KIAA0825, SLC37A1, XPO1, PTPRN2, SOST, MAD1L1, RHBDD1, SLC60A1, FSCB, TNS3, CD28, GPC3, NDNF, RGS10, DHFR2, CDKL5, IL33R, SSPN, CAMK4, RPL24, SEPTIN7, PTGDR, DMD, CYSLTR2, ZPBP, GJB4, MRPS25, DAB2IP, BAIAP2L2, SLC39A11, FGF9, KLRG1, MOB3B, SHISAL2A, CYP19A1, CDH12, NCALD, RPS6KA3, MAP3K15, NMBR, ADCYAP1R1, CDH2, ANO3, VCL, TBC1D4, ZNF680, VPS13B, HYDIN, NEK7, AKNA, TRAPPC12, SFRP1, ARL14EP, PARM1, ADAM19, CARMIL1, UGT8, DMAC1, ST8SIA5, KCNB1, GLDC, ARL4A, GJA3, COMMD10, SERPINI1, UBB, WWOX, PCMTD1, SOX5, IMMP2L, SLC30A7, B3GNT7, UBE2N, FLT1, CA8, DNAJC6, OCA2, RGS17, GREM2, ITM2A, ABCA2, ANKRD33B, ERBB4, COL4A4, PMAIP1, PCDH9, QTRT2, SLC27A2, IGSF11, TNIK, GATA3, PPP2R5C, KLF8, SPX, GTF2IRD1, MAT2B, TMX3, AFF1, CTBS, USF3, XRCC4, DLGAP3, AASS, EIF3K, TMEM114, ZBTB20, FCN1, GSE1, ZNF607, SLC15A4, GAN, CCN5, OR4K15, CEP120, ITGA6, CCDC6, TRIM43B, NAV3, CTAGE4, CDKAL1, CDH23, ST18, BRF1, PATJ, TLN2, IPCEF1, HIVEP2, SPON1, ZNF618, RBFOX3, VANGL1, TMSB15A, CDHR1, MLLT10, SGCB, PLXNA4, GALNT15, PDE5A, MEGF11, EIF4A2, ARHGEF4, TIAM2, ACSBG2, HTR2A, PAM, OSBPL3, PREP, TLE4, C4orf17, SLCO5A1, NID2, CDC42EP3, LRFN5, WIPF1, ANKRD22, NAV2, DIP2C, RRP15, EPHA4, IGF2BP3, SYBU, FBXO15, AP1S3, CADM2, PPA2, CACNA1D, AMPH, MGAT5, FSHB, IGSF21, ITGA2, PYROXD2, AGL, TXNDC5, RANBP6, OXT, ZNF521, NRXN3, TEAD3, GSG1L, CSGALNACT1, DLG2, GNG4, RIC1, GNAO1, LRRC53, ANK3, ARPP21, MIPEP, CSMD2, COBLL1, SCN3A, DCLK2, P2RY10, YTHDF2, ATP6V1H, TBX21, KLHL14, SEZ6, CNTN5, TLR3, GPR15, TMEM158, TXNDC16, GPR174, FMO1, TSPAN13, PGAM2, OPRM1, IL15RA, TFF1, EHBP1, SH3BGRL, RGMA, EPB41L4B, CCND3, ADRA2B, LRFN1, TMPRSS15, MCC, TRIM2, SHISA2, THEMIS, UGT2B17, MACROD2, CHST8, PLEKHA5, STT3B, LDOC1, SYT16, PDGFRL, WNT7A, BEX5, EOMES, ADCY5, C10orf71, MYT1L, RPAP2, ARHGAP15, CENPV, NTN1, CACNA2D2, ITCH, CRBN, MTCL1, RHBDF2, DRAM1, BFSP1, DPP4, SPOCD1, AGA, PSMA6, NEDD1, HDAC9, LRATD2, ASS1, NCAM2, CD226, EPHB1, ICOSLG, RGS7, GRIK2, MAGED1, ALLC, KCNH8, KLF13, GGTLC2, CSTF2, ADGRL4, CCDC152, ASCC3, KCNC2, USP45, IFT43, MYOF, ARHGAP23, ABLIM1, RIMBP2, RAP1GDS1, GDF7, MRM1, TPST2, P2RY14, NRXN1, B3GNT2, FAM110C, GABRR1, CBLB, ZNF804A, CARD18, ERICH3, NT5E, TECTB, EPHA3, PTPN14, MUCL3, TAFA2, MYH15, FIGN, PPARD, ZNF692, CDC40, DGKB, GPAT4, FAM78B, WNT16, HUNK, RORA, KCNA1, ZNF483, TEX11, FBXO31, NPIPA7, ALDH3A1, MYO1B, C7orf25, CNR1, OTOF, BAIAP2L1, FGF14, PRDM5, RASGRF2, LANCL3, TMEM63C, CASP12, CTAGE1, PIK3R1, ATP10A, CXXC4, EED, HS6ST1, ISLR, CEP164, PHF3, CCM2L, INTS13, XKRX, BCAS4, OPTN, ZEB2, ARHGEF7, AKTIP

Column: 18_2023_4769_MOESM2_ESM.xlsx-Tab_S13-Unnamed_7
Caption: Supplementary file2 (XLSX 307 KB)
Genes (62): ERMP1, CD226, LCNL1, KCNH8, CCDC191, TMX3, MYH15, FKBP5, E2F5, COX7A1, DBNL, MYO1B, EIF3CL, CDK14, TSPAN13, CENPV, AP1S3, MAP6, GZMB, UNC5B, NKX6-3, XPO6, OR2A7, DOK7, TMEM17, NSMAF, GPR174, ARHGEF35, CRIM1, ADGRG6, MYO5B, GYPE, IL36R, MOCS3, B3GNT7, PCDH9, SMARCA5, SERPINE2, SCN3A, PXDNL, QRSL1, SAMD3, PTGDR, LZTS3, COMMD1, PARM1, TPST2, EPHA4, CDH2, ZHX3, SCAF8, RPS7, OCA2, SCN2A, EDEM1, TYW3, PTGER2, ZYX, NIPAL4, MT1E, UBR5, ANKAR
